Paper: PMC12284045
Gene lists read by software from the paper's tables and supplementary files (Rummagene). Names were converted to human gene symbols, whatever the organism studied; row order is not kept.

Column: 42003_2025_Article_8502.nxml--Closest_human_gene
Genes (6): BCO1, DCT, IHH, OTX1, RGR, TYRP1

Column: 42003_2025_8502_MOESM1_ESM.pdf-1-SLC16A1
Genes (12): BACE2, DCT, GMPR, KCNQ4, MITF, MLANA, MLPH, PMEL, SOX10, SOX6, SPTBN2, TYRP1
